Gene lists read by software from the paper's tables and supplementary files (Rummagene). Names were converted to human gene symbols, whatever the organism studied; row order is not kept.

Genes (5): GPR65, GAPDH, GPR68, GPR132, GPR4
Column: KBIE_12_1956671.nxml--Gene_name
Caption: qPCR reactions. Primers were prepared with the Primerexpress software and were synthesized by Invitrogen (**Table 1**)  Quantitative PCR primersG2ATDAG8GPR4OGR1GAPDH

Paper: PMC8806654
